Paper: PMC6327231
Gene lists read by software from the paper's tables and supplementary files (Rummagene). Names were converted to human gene symbols, whatever the organism studied; row order is not kept.

Column: izy350_suppl_supplementary_table_1.xlsx-Sheet1-Unnamed_3
Caption: deemed to have a high impact on gene function based on VEP consequence descriptors (**Supplementary Table 1**)  Click here for additional data file
Genes (212): ABCC9, ACAD8, ACOT4, ADAMTS20, ADAP1, ADGRL4, ANKDD1A, ANO6, ANXA5, AP1G1, AP3B1, ARID5B, ATG2B, ATP6V0A4, ATP6V1D, ATP6V1E1, ATXN3, BCR, BRD8, BST1, C12orf56, CACNA1S, CACNA2D1, CAGE1, CARMIL2, CCDC6, CD163L1, CELA1, CENPU, CEP128, CES1, CES5A, CFAP97, CHN1, CHRD, CHRNA1, CNPY1, CNTNAP2, COG6, COMMD7, COQ8B, CPAP, CPLANE1, CSMD3, CTU2, CUL2, DDX20, DGKB, DHDH, DNAH5, DNMT1, DOCK4, DOP1B, DOT1L, DPH6, DYNC1LI2, DZANK1, EEA1, EIF2AK1, EPG5, ERBB4, ESCO1, ETNPPL, EYS, EZH2, F5, FAM184A, FBN3, FBXL6, GAA, GATB, GLDC, GNAQ, GPR35, GSAP, GUCY2C, HHIP, HLA-A, HLA-B, HLA-DRB1, HLA-DRB5, HNF4G, IBTK, IFNG, IGF2BP1, IL32, INPP5E, ITGB3BP, ITPRID1, ITPRID2, KARS1, KCTD20, KIAA0040, KIAA1328, KLHL3, KRABD3, KRR1, KRTAP10-10, L1TD1, LFNG, LRP1B, LRRIQ1, LSG1, LYSMD1, LYST, MALRD1, MAP3K7, ME1, MGST3, MMS19, MTCH1, MTG1, MTR, MUC12, MYCBP2, MYH15, MYH3, MYO18B, NAP1L1, NAV3, NCAM1, NDUFAF6, NEB, NEIL3, NETO1, NPEPPS, NRAP, NUDT12, NXPE1, OR10H4, OR11G2, OR52D1, OR6C76, PA2G4, PILRB, PLEKHA5, PLEKHG2, PLSCR2, PLXNC1, PSORS1C1, PTCHD3, PTGES3L, PTPN22, PTPRD, PZP, RAB3GAP2, RAI1, RBBP6, RDX, RECQL5, RELN, RGS3, RHBG, RIT2, RMDN2, RNF145, RTKN2, RWDD4, SAP130, SBSN, SEC14L1, SEC63, SETX, SH2B3, SKAP2, SLC25A36, SLC26A3, SLC39A11, SLC9C1, SLCO1A2, SNX19, SPATA4, SPATA6, SPPL2A, SPTA1, SUGCT, SWT1, SYNE1, SYT15, TBC1D2B, TEX47, TFAP2B, TGFB1, TGIF1, THSD1, TMEM231, TNFAIP6, TNS3, TOP2B, TP53BP1, TPMT, TPPP, TRAK2, TRAPPC11, TRPM3, TSPAN8, TXLNB, UBXN11, UPK2, VAV3, VPS35L, WBP11, WNK1, ZFC3H1, ZFHX3, ZFP64, ZFYVE19, ZNF18, ZNF195, ZNF217, ZNF443, ZRANB1

Column: izy350_suppl_supplementary_table_1.xlsx-Sheet1-Unnamed_7
Caption: deemed to have a high impact on gene function based on VEP consequence descriptors (**Supplementary Table 1**)  Click here for additional data file
Genes (215): ABCC9, ACAD8, ACOT4, ADAMTS20, ADAP1, ADGRL4, ANKDD1A, ANO6, ANXA5, AP1G1, AP3B1, ARID5B, ATG2B, ATP6V0A4, ATP6V1D, ATP6V1E1, ATXN3, BCR, BRD8, BST1, C12orf56, CACNA1S, CACNA2D1, CAGE1, CARMIL2, CCDC6, CD163L1, CELA1, CENPU, CEP128, CES1, CES5A, CFAP97, CHN1, CHRD, CHRNA1, CNPY1, CNTNAP2, COG6, COMMD7, COQ8B, CPAP, CPLANE1, CSMD3, CTU2, CUL2, DDX20, DGKB, DHDH, DNAH5, DNMT1, DOCK4, DOP1B, DOT1L, DPH6, DYNC1LI2, DZANK1, EEA1, EIF2AK1, EPG5, ERBB4, ESCO1, ETNPPL, EYS, EZH2, F5, FAM184A, FBN3, FBXL6, GAA, GATB, GLDC, GNAQ, GPR35, GSAP, GUCY2C, HHIP, HLA-A, HLA-B, HLA-DRB1, HLA-DRB5, HNF4G, IBTK, IFNG, IGF2BP1, IL32, INPP5E, ITGB3BP, ITPRID1, ITPRID2, KARS1, KCTD20, KIAA0040, KIAA1328, KLHL3, KRABD3, KRR1, KRTAP10-10, L1TD1, LFNG, LRP1B, LRRIQ1, LSG1, LYSMD1, LYST, MALRD1, MAP3K7, ME1, MGST3, MMS19, MTCH1, MTG1, MTR, MUC12, MYCBP2, MYH15, MYH3, MYO18B, NAP1L1, NAV3, NCAM1, NDUFAF6, NEB, NEIL3, NETO1, NPEPPS, NRAP, NUDT12, NXPE1, OR10H4, OR11G2, OR4Q2, OR51F1, OR52D1, OR6C76, PA2G4, PILRB, PLEKHA5, PLEKHG2, PLSCR2, PLXNC1, PPP4R3B, PSORS1C1, PTCHD3, PTGES3L, PTPN22, PTPRD, PZP, RAB3GAP2, RAI1, RBBP6, RDX, RECQL5, RELN, RGS3, RHBG, RIT2, RMDN2, RNF145, RTKN2, RWDD4, SAP130, SBSN, SEC14L1, SEC63, SETX, SH2B3, SKAP2, SLC25A36, SLC26A3, SLC39A11, SLC9C1, SLCO1A2, SNX19, SPATA4, SPATA6, SPPL2A, SPTA1, SUGCT, SWT1, SYNE1, SYT15, TBC1D2B, TEX47, TFAP2B, TGFB1, TGIF1, THSD1, TMEM231, TNFAIP6, TNS3, TOP2B, TP53BP1, TPMT, TPPP, TRAK2, TRAPPC11, TRPM3, TSPAN8, TXLNB, UBXN11, UPK2, VAV3, VPS35L, WBP11, WNK1, ZFC3H1, ZFHX3, ZFP64, ZFYVE19, ZNF18, ZNF195, ZNF217, ZNF443, ZRANB1

Column: izy350_suppl_supplementary_table_3.xlsx-Bowel_R_Disease_HC_UC-SYMBOL
Caption: overexpressed and 903 underexpressed in the disease cohort (adj P < 0.05) (Fig. 4; **Supplementary Table 3**)  Click here for additional data file
Genes (1634): ABCA7, ABCB10, ABCC4, ABCE1, ABHD12, ABHD14B, ABR, ACACB, ACBD3, ACOT9, ACP1, ACSF2, ACSL3, ACSL5, ACSS2, ACTL6A, ACTMAP, ACTR10, ACVRL1, ADAM17, ADCK5, ADD1, AFF1, AFF4, AFTPH, AGFG1, AGO2, AGPAT5, AGR2, AGR3, AGXT, AHCYL1, AHSA1, AIG1, AIMP2, AIP, AK3, AKAP1, AKIRIN1, ALDH18A1, ALDH1B1, ALDH5A1, ALDH6A1, ALG8, ALKBH5, ALKBH6, ALPI, ALYREF, AMD1, AMMECR1, AMOT, ANAPC1, ANAPC11, ANAPC4, ANKRD13D, ANKRD16, ANKRD17, ANKRD33, ANKRD39, ANKRD9, ANO1, ANXA3, AP1G1, APBA3, APIP, APOOL, APP, AQP12A, AQR, ARAP1, ARCN1, ARF5, ARFGAP1, ARFGAP3, ARFGEF1, ARHGAP42, ARHGAP45, ARHGEF12, ARHGEF16, ARHGEF18, ARID2, ARID3B, ARID4B, ARIH2, ARL15, ARL6IP4, ARLN, ARMCX3, ARMCX5, ARMCX6, ARNT, ARRB1, ASCC2, ASCC3, ASTN2, ATAD1, ATAD2, ATF1, ATF3, ATG16L1, ATG16L2, ATG7, ATG9A, ATL2, ATOH1, ATOX1, ATP2A2, ATP2C1, ATP5F1A, ATP5F1C, ATP5F1D, ATP5MG, ATP5PD, ATP6V1E1, ATP9A, AUTS2, AVL9, AXIN2, B3GALT4, B4GALT4, B9D1, B9D2, BABAM1, BAG1, BAG5, BAG6, BANF1, BANP, BAP1, BBS4, BCCIP, BCKDHA, BCKDHB, BCKDK, BCL2, BCL2L1, BCLAF1, BDKRB2, BET1, BHLHE41, BICDL2, BICRA, BLCAP, BNIP1, BRAT1, BRD2, BRIX1, BRMS1, BTBD7, BTN3A3, BUB1, BUB3, BZW1, C19orf12, C19orf33, C1QBP, C1orf50, C21orf58, C4BPB, C5orf15, C5orf22, C6orf136, C6orf47, C8orf33, C9orf72, C9orf85, CA8, CACFD1, CACYBP, CAMKMT, CAMLG, CANX, CAPN12, CAPN8, CAPS, CAPZA1, CARM1, CASP6, CAST, CBLB, CBLN3, CBX1, CCDC106, CCDC12, CCDC24, CCDC28A, CCDC34, CCDC85C, CCDC93, CCL13, CCM2, CCNC, CCND3, CCRL2, CCS, CCT6A, CCT7, CCT8, CCZ1B, CD14, CD2AP, CD2BP2, CD44, CD69, CD9, CDAN1, CDC14A, CDC25A, CDC42SE2, CDHR1, CDHR5, CDK1, CDK10, CDK19, CDK20, CDK8, CDKN1A, CDKN3, CDRT4, CDS1, CDV3, CDX1, CELF6, CENPM, CENPV, CENPW, CEP131, CEP41, CERT1, CETN2, CFAP410, CHCHD2, CHCHD3, CHCHD5, CHCHD7, CHD8, CHD9, CHEK1, CHEK2, CHKB, CHMP6, CHP1, CHRAC1, CHRNA3, CHST12, CIAO3, CIB1, CISD1, CKAP2, CKAP5, CKB, CKMT1A, CKMT1B, CKS2, CLASP2, CLCN7, CLDND2, CLK3, CLN3, CLN5, CNBP, CNIH2, CNNM3, CNOT11, CNOT6L, CNST, CNTNAP2, COA4, COG2, COG3, COL17A1, COMMD10, COP1, COQ2, CORO1B, CORO1C, COX19, COXFA4, CPEB2, CPEB3, CPSF1, CPSF3, CPSF4, CPSF6, CPTP, CRK, CRTC3, CRY2, CRYBA2, CS, CSF2RA, CSNK1E, CSRNP2, CSTB, CTC1, CTDSP2, CTNS, CTR9, CTSB, CTSC, CTSL, CTTNBP2NL, CUL4B, CUX1, CWC25, CXXC1, CXXC5, CYB5R4, CYCS, CYRIB, DAGLB, DAP3, DBN1, DBNDD1, DBNDD2, DBT, DCAF11, DCAF5, DCAF6, DCAKD, DCLRE1C, DCN, DCTN1, DCTPP1, DDAH1, DDRGK1, DDT, DDX21, DDX41, DDX60L, DEAF1, DECR1, DEK, DENND11, DENND1B, DENND4C, DENND6B, DEPDC7, DGAT1, DGCR6, DGCR6L, DHFR2, DHRS9, DHX15, DHX29, DHX30, DHX34, DHX36, DHX37, DIP2A, DLAT, DLD, DMAP1, DMWD, DNAAF2, DNAJA4, DNAJB12, DNAJB2, DNAJC10, DNAJC12, DNAJC17, DNAJC7, DNALI1, DNM1L, DOCK6, DOCK9, DORIP1, DPH6, DPP7, DSTN, DTL, DUSP23, DUSP6, DVL1, DYNLL2, DYNLRB1, DYNLT3, DYRK1A, DYRK2, E4F1, ECD, ECHDC2, ECI2, ECT2, EDC4, EDEM1, EDF1, EDIL3, EDN2, EEF1A1, EEF1B2, EEF1G, EEF2KMT, EEIG1, EFHD2, EGLN2, EHF, EI24, EIF2AK3, EIF2AK4, EIF2B5, EIF2D, EIF4B, EIF4E, EIF4ENIF1, EIF4G2, ELF4, ELMO3, ELP6, EML3, ENDOV, ENSA, ENTPD8, EPB41L2, ERBB2, ERCC2, ERGIC3, ERICH1, ERMARD, ERN2, ERRFI1, ESD, ESYT2, ETF1, ETFB, ETS2, EXO1, EXOC7, EXOSC3, EXOSC9, EXPH5, EZR, F13A1, F2RL1, FAABTP, FAAP100, FAAP20, FABP5, FAHD2B, FAM114A1, FAM131A, FAM135A, FAM162A, FAM177A1, FAM219B, FAM3A, FAM3D, FAM50A, FAM81A, FAM89B, FANCI, FAR2, FASTKD2, FAT1, FBH1, FBXL15, FBXO3, FBXW7, FCSK, FDFT1, FEN1, FES, FETUB, FGFR3, FH, FHIP2A, FIBP, FIGNL1, FKBP3, FLAD1, FLOT2, FNDC3A, FOXD4L4, FOXK1, FOXO3, FRMD1, FRMD8, FTO, FUCA2, FXR1, G3BP1, G3BP2, GAK, GAL3ST1, GALK2, GALNT1, GALNT10, GALT, GAPDH, GART, GAS6, GATAD2A, GATD1, GBA3, GBE1, GDF11, GDI2, GEM, GEMIN8, GET1, GGCT, GGH, GIN1, GIPC2, GLMP, GLO1, GLOD4, GLRX2, GMDS, GMEB2, GMNN, GMPS, GNA11, GNA13, GNL1, GNL3, GNPTG, GOLGA4, GOLGA6L1, GOLGB1, GOLT1B, GOPC, GPBP1L1, GPR137, GPRC5C, GPRIN2, GPS1, GPSM2, GRIPAP1, GRPEL1, GRPEL2, GSDMD, GSE1, GSKIP, GSTM2, GTF3C6, GTPBP6, GYG1, H2AC6, HACD2, HADHB, HAT1, HAUS1, HAUS2, HAX1, HCN3, HDAC2, HDAC6, HDGF, HDHD3, HEATR5B, HELLS, HEMK2, HERPUD1, HGD, HGS, HIF1A, HIGD2A, HINFP, HIP1R, HIRIP3, HIVEP1, HK2, HMGB3, HMGN1, HMGN2, HMGXB3, HNF4G, HNMT, HNRNPA1, HNRNPA2B1, HNRNPAB, HNRNPD, HNRNPH1, HNRNPK, HNRNPM, HNRNPR, HNRNPUL2, HOXD10, HOXD9, HPCAL1, HPRT1, HS6ST1, HSBP1, HSCB, HSD17B11, HSD17B4, HSP90AA1, HSP90AB1, HSPA9, HSPD1, HSPE1, HTATIP2, HTR4, HYOU1, IARS1, ICA1, IDE, IDH1, IDI1, IDS, IER3IP1, IFI16, IFNAR1, IFNAR2, IFNGR2, IFT122, IFT52, IGFBP3, IKZF2, IKZF5, IL11RA, IL1B, IL1R2, IL5RA, IL6ST, ILF3, IMMT, IMPDH2, INF2, ING5, INO80C, INPP5A, INPP5E, INPP5J, INPP5K, INPPL1, INTS11, INTS12, INTS2, IPO13, IPO7, IQGAP1, IRAK1BP1, IRS1, ISG20L2, ISL1, ISOC1, IST1, ITCH, ITGA6, ITGAV, ITPA, ITPKA, ITPR1, ITPRID2, JADE2, JKAMP, JMJD1C, JMJD6, JPT1, KANSL2, KANSL3, KATNB1, KCNJ8, KCNK1, KDSR, KHDRBS1, KIDINS220, KIF16B, KIF1B, KLF3, KLF4, KLHDC3, KLHL22, KLHL8, KPNA2, KPNA3, KRCC1, KRT18, KRT20, KRTCAP2, KRTCAP3, KYAT3, LACTB, LAMB2, LAMTOR1, LAMTOR2, LAPTM4A, LAPTM4B, LARP7, LARS1, LCLAT1, LCN12, LDAF1, LDHB, LDLRAP1, LEMD2, LEO1, LGALS3, LHFPL2, LIME1, LINGO1, LIPG, LMNB1, LONP2, LPAR2, LPCAT1, LPP, LRCH4, LRFN3, LRP11, LRRC14, LRRC41, LRRC47, LRRN2, LRRN3, LRTOMT, LTAP1, LYAR, LYPLA2, LYRM4, LZTR1, MAB21L3, MACROH2A1, MAD2L1, MADD, MAGEL2, MANBAL, MAP2K5, MAP3K13, MAP3K20, MAP4K2, MAP4K5, MAP7D1, MAPK3, MAPK8, MAPRE1, MARVELD3, MAST2, MATN2, MBD2, MBIP, MBNL3, MCAT, MCM3, MCM4, MCOLN1, ME2, MED13L, MED16, MED8, MELK, METTL9, MFN1, MGAT1, MGAT2, MIB2, MIER3, MIGA1, MKI67, MLLT6, MLXIPL, MMADHC, MMP28, MOB3C, MOCS2, MORC3, MORF4L2, MOSPD2, MOSPD3, MOV10, MPPE1, MRFAP1L1, MRI1, MRPL17, MRPL18, MRPL3, MRPL30, MRPL32, MRPL33, MRPL35, MRPL42, MRPL43, MRPL44, MRPL45, MRPS11, MRPS18A, MRPS25, MRPS27, MRPS35, MS4A10, MSANTD3, MSH6, MSL3, MSMO1, MT1F, MT2A, MTDH, MTERF3, MTFR2, MTHFD1, MTHFD2, MTMR14, MTPN, MTR, MTREX, MTX2, MUC20, MUL1, MVP, MYADM, MYO1C, MYO7B, MYOF, MYPOP, MZF1, NAA35, NACA, NAGA, NAIF1, NAMPT, NANS, NARF, NARS2, NAT14, NBN, NCAPG2, NCF4, NCOA1, NDEL1, NDST2, NDUFA6, NDUFA7, NDUFA8, NDUFAB1, NDUFAF4, NDUFB9, NEBL, NEK10, NEK7, NFAT5, NFE2L2, NFKBIB, NFRKB, NFX1, NGDN, NHERF1, NICN1, NIPBL, NIPSNAP2, NIPSNAP3A, NISCH, NLRX1, NME3, NME6, NMT1, NOLC1, NOP2, NOXO1, NPEPL1, NPLOC4, NPM1, NPTN, NR1H2, NR1H3, NR2C2, NR2F6, NR3C2, NRARP, NRBP1, NRBP2, NRDE2, NRP1, NSFL1C, NSRP1, NSUN4, NT5C3A, NT5C3B, NT5E, NTN5, NUBPL, NUCB2, NUCLEOLIN, NUDC, NUDT14, NUDT21, NUDT5, NUMA1, NUP43, NUP50, NUP54, NUP62, NVL, OAF, OAS2, OAT, OCLN, ODC1, OIP5, OPA1, OPLAH, OR2A14, OR2T11, OR4C12, ORC6, OSBPL8, OSGEP, OSTC, OTUD4, OXCT1, OXLD1, P2RX4, P4HTM, PABPC1, PABPC3, PAF1, PAGR1, PAICS, PAK1IP1, PAQR8, PARL, PCBP4, PCDH15, PCGF5, PCNA, PCNT, PCNX4, PCSK6, PCYOX1, PDCD10, PDCD4, PDE3B, PDIA4, PDSS1, PDXDC1, PELI1, PEX1, PEX11G, PEX16, PFN1, PGAM4, PGK1, PHB1, PHETA1, PHETA2, PHF14, PHF5A, PHKA2, PHKB, PHLDB1, PHLPP1, PI4K2B, PI4KB, PIAS1, PICALM, PIEZO1, PIEZO2, PIGP, PIGQ, PIGX, PIK3CB, PIK3R2, PIN1, PIP4P1, PIR, PITPNB, PKD1, PKDCC, PKM, PLA2G4B, PLAUR, PLCD1, PLCH1, PLCH2, PLEKHA3, PLEKHH3, PLEKHJ1, PLEKHM2, PLK4, PLS1, PLS3, PLXNB1, PLXND1, PMM1, PMPCA, PNPLA7, PNPLA8, POFUT1, POGLUT1, POGLUT3, POLA1, POLB, POLD4, POLE4, POLR1C, POLR1D, POLR2B, POLR2F, POLR2H, POLR2J3, POLR2K, POMT1, POTEM, POU2F1, PPARA, PPARD, PPFIA1, PPIA, PPIAL4A, PPOX, PPP1CC, PPP1R12A, PPP1R13B, PPP1R14C, PPP1R16A, PPP2R1B, PPP2R5A, PPP2R5C, PPP2R5E, PPP4C, PPP4R3A, PPT2, PQBP1, PRAG1, PRKCZ, PRPF18, PRR13, PRR14, PRR5, PRRC1, PRRC2C, PRRG2, PRSS8, PSD, PSD4, PSMA1, PSMA3, PSMA5, PSMB11, PSMB3, PSMC1, PSMD14, PSMD4, PSMD6, PSME2, PSMG1, PSMG2, PSPC1, PTGES3, PTGR3, PTOV1, PTP4A1, PTP4A2, PTPRK, PTTG1, PTTG1IP, PUM3, PXYLP1, QPRT, RAB11FIP1, RAB11FIP3, RAB13, RAB17, RAB24, RAB27A, RAB28, RAB2A, RAB4A, RAB5A, RABGGTB, RABL6, RALGAPA1, RAN, RANBP1, RANBP2, RANBP6, RAP1B, RASSF6, RASSF7, RAX2, RBBP4, RBBP7, RBBP8, RBCK1, RBM47, RBMX, RBMX2, RBX1, RCL1, RCN3, RDH5, REPIN1, RETREG3, REX1BD, REXO1, RFC3, RFC4, RFLNA, RFWD3, RGS12, RGS17, RHBDF1, RHOA, RHOB, RHOT1, RIMOC1, RIN1, RING1, RMI1, RNASET2, RNF103, RNF14, RNF145, RNF185, RNF220, RNF31, RNF8, ROCK2, ROGDI, ROMO1, RPA1, RPL10, RPL12, RPL13, RPL14, RPL18A, RPL19, RPL21, RPL22, RPL23A, RPL3, RPL32, RPL35, RPL37, RPL37A, RPL38, RPL4, RPL6, RPL7, RPL7A, RPL7L1, RPLP1, RPLP2, RPP21, RPRD1B, RPS12, RPS14, RPS2, RPS25, RPS26, RPS27A, RPS28, RPS6, RPS6KA1, RPS7, RPSA, RRP15, RRP7A, RTCA, RTF1, RTL8A, RTN3, RTRAF, RUBCNL, RUSF1, RXRA, RXRB, S100A11, SAMM50, SAP30, SAR1B, SAV1, SBDS, SBF1, SCAF8, SCAMP1, SCAMP2, SCAP, SCARB1, SCFD2, SCMH1, SCNN1D, SCO1, SDCBP, SDHAF2, SDHC, SDHD, SEC11C, SEC22B, SEC23B, SEC24B, SEC24D, SEC61B, SEC61G, SEH1L, SELENOK, SELENOO, SERGEF, SERP1, SERPINB5, SERPINB8, SET, SETD1A, SETD3, SF3B6, SGF29, SGSH, SH2D6, SH3BP5L, SH3KBP1, SHOC2, SHROOM3, SIDT2, SIGIRR, SIL1, SINHCAF, SIPA1, SKIC2, SKIL, SLBP, SLC10A7, SLC11A2, SLC16A12, SLC19A3, SLC24A1, SLC25A19, SLC25A20, SLC25A23, SLC25A24, SLC25A29, SLC25A3, SLC25A33, SLC25A38, SLC25A40, SLC25A5, SLC26A6, SLC2A4RG, SLC30A5, SLC33A1, SLC33A2, SLC35F5, SLC35H1, SLC39A3, SLC39A5, SLC39A8, SLC44A2, SLC44A3, SLC44A4, SLC45A2, SLC45A4, SLC48A1, SLC4A1AP, SLC4A4, SLC4A5, SLC4A7, SLC6A8, SLC75A1, SLC8B1, SLK, SLTM, SLX9, SMAP1, SMC2, SMC3, SMIM14, SMIM26, SMS, SNAP23, SNAPC4, SNAPC5, SNAPIN, SNF8, SNRNP200, SNRPA1, SNRPB2, SNRPC, SNRPF, SNRPG, SNX12, SNX13, SNX6, SNX7, SOCS5, SOD2, SON, SORD, SPAG1, SPECC1, SPECC1L, SPG7, SPNS1, SPR, SPRTN, SPSB3, SQSTM1, SRGAP1, SRP54, SRRM1, SRSF1, SRSF10, SRSF3, SS18L2, SSB, SSBP1, SSBP3, SSBP4, SSH2, SSH3, SSR1, SSR3, SSTR2, STAG2, STAMBP, STARD3, STARD7, STAT2, STAU1, STEAP1, STK11IP, STK25, STK26, STK36, STMN3, STRAP, STT3A, STT3B, STX12, STX5, STX7, STXBP3, SUCLA2, SUCLG2, SULF2, SULT1A1, SUPT5H, SV2B, SYAP1, SYF2, SYNE2, SYNJ2BP, SYPL1, SYS1, TADA1, TAF2, TAF7, TAF9, TAGLN2, TAMM41, TAOK2, TARS1, TATDN3, TBC1D20, TBC1D32, TBCE, TBL1X, TBL1XR1, TCERG1, TCF12, TCIM, TCP1, TCTA, TDG, TDP1, TEX264, TEX30, TFDP1, TFG, TFPT, TGFBR2, TGFBRAP1, TGIF1, THOC3, THYN1, TIAL1, TIFA, TIMELESS, TIMM21, TIMM23, TIMM9, TIMP3, TINF2, TJAP1, TJP1, TJP2, TK1, TKFC, TKTL1, TLE3, TM9SF2, TM9SF4, TMED1, TMED4, TMED7, TMEM101, TMEM11, TMEM115, TMEM123, TMEM127, TMEM138, TMEM141, TMEM14B, TMEM161B, TMEM167A, TMEM168, TMEM175, TMEM183A, TMEM184A, TMEM187, TMEM203, TMEM219, TMEM237, TMEM245, TMEM256, TMEM259, TMEM267, TMEM39A, TMEM54, TMEM69, TMEM79, TMEM97, TMLHE, TMPO, TMSB10, TMSB4X, TMUB2, TMX3, TNFRSF14, TNNC1, TNRC6C, TOM1, TOP3A, TOX3, TP53I13, TPD52L2, TPRG1L, TPRN, TPST2, TPT1, TRAF3IP2, TRAM2, TRAPPC5, TRAPPC6A, TRIM29, TRIM36, TRIM37, TRIM38, TRIM9, TRIP12, TRIR, TRMT10C, TRMT112, TRMT5, TRPM4, TRPT1, TSEN15, TSEN34, TSLIG3C, TSPAN17, TSPAN3, TSPAN31, TSSC4, TSTD1, TTC5, TUBA1A, TUBA1B, TUBGCP2, TVP23B, TXNL1, TXNRD2, TYK2, TYMS, TYSND1, U2AF1, UBA7, UBAC2, UBALD1, UBE2D2, UBE2E1, UBE2M, UBE2N, UBE2V2, UBE4A, UBE4B, UBL4A, UBL5, UBQLN1, UBQLN2, UBTF, UBXN2A, UBXN8, UEVLD, UFM1, UGP2, UGT2B11, UGT2B15, UGT2B17, UHMK1, ULK1, ULK3, UNC119, UNC45A, UNG, UNK, UPF2, UPRT, UQCC1, UQCR10, UQCRC2, UQCRH, URI1, URM1, USB1, USF2, USO1, USP34, USP8, UTP6, UVRAG, VAC14, VAMP2, VAMP3, VAMP7, VAMP8, VAT1, VDAC1, VDAC3, VIPR1, VKORC1, VMA12, VOPP1, VPS16, VPS28, VPS37A, VPS41, VPS9D1, VRK1, VRK3, WAPL, WASF2, WASHC1, WBP1, WDR11, WDR13, WDR44, WDR45, WDR47, WDR73, WDR74, WDR83, WDR97, WHAMM, WNK1, WNK4, WTAP, WWP1, WWP2, XBP1, XPOT, XRCC5, XRCC6, YAF2, YIPF5, YJU2, YJU2B, YME1L1, YPEL2, YRDC, YTHDC2, YTHDF3, YWHAG, YWHAZ, YY1, YY1AP1, ZBED4, ZBTB17, ZBTB21, ZBTB22, ZBTB3, ZBTB40, ZBTB48, ZBTB7C, ZC3H14, ZC3H15, ZC3H7A, ZDHHC14, ZDHHC8, ZER1, ZFAND5, ZFAND6, ZFTRAF1, ZFYVE16, ZFYVE27, ZGPAT, ZKSCAN4, ZMAT2, ZNF106, ZNF142, ZNF146, ZNF160, ZNF184, ZNF212, ZNF213, ZNF223, ZNF24, ZNF248, ZNF260, ZNF322, ZNF428, ZNF430, ZNF500, ZNF524, ZNF526, ZNF540, ZNF562, ZNF581, ZNF613, ZNF652, ZNF653, ZNF655, ZNF664, ZNF669, ZNF688, ZNF697, ZNF746, ZNF76, ZNF763, ZNF776, ZNF777, ZNF784, ZNF789, ZNF816, ZNF821, ZNF827, ZNF837, ZNF845, ZNF93, ZPR1, ZRSR2, ZSCAN2, ZSCAN26, ZSWIM1, ZWINT, ZYG11B
